Source: Rummagene, which extracts columns of genes from supplementary tables. Genes are given as human symbols even where the study used another organism, and not in the table's order.

Genes (852): CADPS, TPST1, NEO1, RYR3, CDK18, RALYL, ANO3, ASAP1, PHACTR1, IL1RAPL1, SVIL, MAGI2, L3MBTL4, SLC44A5, PRKACB, SYT11, SLC35F1, MAPK4, MID1, CHPT1, GRID1, FRMD5, MLPH, NRCAM, BNC2, DNAH9, BMPR1B, PCP4, MAPK10, PLCB1, QTMAN, ARHGAP23, TTYH2, ZBTB16, SECISBP2L, MSRA, FUT8, ARHGAP42, VPS13B, FHIT, MTUS1, NCAM2, ADGRB3, CADM2, MYO5A, FSTL1, DGKB, UTRN, NAV3, MAML2, PPP2R2C, AGAP1, APBA1, IFI44L, C10orf90, KLHL4, DMD, SH3TC2, PTEN, AKAP6, COBLL1, MBNL1, NCDN, CSMD1, CAMK2D, DISP1, TMEM235, FGFR2, ZBTB7C, IMMP2L, SESN3, BCAS1, RAPGEF5, ZDHHC9, PEX5L, SIL1, SLC60A2, EHBP1, LRRC1, PLEKHA5, ADGRV1, LPAR1, ANXA2, ABCA2, CARMIL1, PTGDS, CNR1, AGPAT4, ST6GALNAC3, CARNS1, SERINC5, ADIPOR2, JAZF1, DAAM1, MLIP, TTLL11, ANKIB1, ACER3, VIPR2, BBS5, MT-ND4L, PRRG1, STRN, GPC5, CAMK2N1, TESK2, DNAH14, NKAIN3, CD74, DOCK7, MAGI1, AMER2, FGD4, CTSB, PRUNE2, FMNL2, PLCE1, CLASP2, SLC4A8, BMP2K, VMP1, ETV6, UNC5C, AHCYL2, ACSS3, PHLPP1, PXK, SCARB2, REPS2, VIM, PSEN1, TMEM232, TARS3, SCD5, CDK17, ANLN, RUNX2, AK5, RNASE1, CREB5, OSBP2, APP, SLC44A1, NKX6-2, IQCJ-SCHIP1, ABLIM1, TULP4, CHST11, TLE4, PELI1, FAM13C, PDE8A, LRRTM3, CALM3, TNRC6A, MAL, DENND5A, FKBP5, TJP1, SOX6, FNDC3B, OLIG1, CD163, VRK2, COLGALT2, TTC28, SPOCK3, MTURN, ST6GAL1, KCNH8, HECW2, ARPP21, KCND2, RANBP3L, KIF6, NCAM1, PIK3C2B, ZNF385D, CDH19, SYNJ2, DCLK2, TBC1D1, CDK19, DOCK1, EPHB1, PARD3, SGMS1, MT-CO1, TOX, BCL2, ADCY5, SLC5A3, PTPRK, NRGN, GPC6, FAR1, MACF1, ARHGAP15, PALM2AKAP2, HPCA, CDK6, TRDN, MTHFD1L, PHACTR3, KIF13A, CLDND1, GPNMB, SPAG16, GRIN1, SESTD1, EMP1, CHD7, NKAIN2, GFAP, FUT9, NXPE3, SAMD4A, C21orf91, TMEFF1, RYR2, SQSTM1, GEM, OXR1, CCDC85A, DBNDD2, MT-ATP6, SRPK2, MT-ND4, MGST1, EPHA6, DTNA, SEPTIN4, SETBP1, MARCKSL1, PTPRG, AGTPBP1, PCDH9, RUNX1, SLC14A2, NR3C2, KANK1, ADAMTS18, HLA-A, ERBB4, YPEL2, TMTC4, NFASC, CDC42BPA, SH3D19, RHOBTB1, SEPTIN7, RIMS2, ANKS1B, STK33, TGFBR2, ZEB1, CACNA1D, SORBS1, MSR1, HSD17B4, OSBPL8, DOCK9, MARCHF3, SSBP2, SORT1, CTNNB1, ATP10B, NCOA1, SYT9, PRR5L, MARCHF1, FAIM2, PDLIM5, GRIA2, ARHGAP21, LPP, PCDH15, LRFN5, DDR2, CALM2, TAC1, RASGRF2, CPA6, TMTC1, ABI3BP, SEMA4D, MYOF, GPM6B, CAMK4, EFNA5, NAPEPLD, GRIN2B, MAN2A1, CCSER1, ANO6, GNAL, MBD5, LIPA, DPP6, ARHGAP10, NT5DC1, CELF2, SEMA6A, DNAJC6, PLEKHG3, FOXN3, GRM3, HSPB1, PIK3R1, SLC5A11, PPP1R9A, COBL, PTP4A2, KCTD8, TRAK1, INPP4B, SMYD3, BABAM2, ZNF385B, GPR37, GLDN, BICD1, NRXN1, DNM3, PFKFB2, STXBP6, CD44, CNTNAP4, FNBP1, FAM171A1, TANC2, RYBP, FMN2, TRIM9, QDPR, CSRP2, MAPT, GRID2, MYRIP, CLMN, QKI, GPM6A, SGCZ, DSCAML1, PDZRN3, BACH2, FAM124A, SHISA6, CHL1, MAP3K5, TBC1D12, ABHD17B, POSTN, CSRP1, RHOBTB3, NINJ2, YAP1, P2RX7, HHIP, SLC35F3, FAXDC2, NRG3, STXBP5L, RFFL, COL1A2, KCNK12, CP, PTN, FAM13A, SCN2A, RAB10, SAMD3, RBM6, ERC1, RAPGEF6, SGK1, DGKG, LHCGR, CTNNA3, RAB31, APBB2, CFAP54, PLEKHH1, DOCK10, LANCL1, TENM4, SLCO1A2, SRGN, PALLD, ANXA1, NRXN3, COL8A1, SPAG17, MEF2A, HLA-DRA, TPK1, MBNL2, ASPA, LMTK1, SLCO3A1, PCSK6, CCND2, MYRF, POLR2F, ARAP2, TSPAN5, KIF5C, SLC24A2, MT-ND5, FBXO32, IGFBP5, ZNF638, PPP1R12B, MAG, MBP, TF, PLPPR1, KIF1B, LHFPL6, NEDD4L, GUCY1A2, SOX5, NTM, NAMPT, PDE1A, EFHD1, CNDP1, SEMA5A, FILIP1L, STK39, AMD1, NAV2, OTUD7A, KAT2B, SGIP1, EXOC4, SERINC1, CNTN3, NEBL, NHS, ATP2A2, LIMCH1, DPYSL2, PLCXD3, GLRX, AUTS2, TMEM98, LDLRAD4, CCP110, PTPRD, UBE2E2, NLGN1, CDK14, SHROOM3, MAOB, TMEM144, ATP1A1, CTNND2, WIPF1, OPALIN, CFLAR, SLC38A11, DOCK5, ELAPOR2, KIAA0930, PDE10A, ANKH, NIBAN1, RBMS3, RNF144A, DDX5, RFTN1, SORL1, DPYD, NTN1, BOC, AP1S2, HS3ST5, OGFRL1, ENOX1, HIPK2, CHIA, PPP1R14A, GALNT13, JAM3, MOG, EXOC6B, EPHA3, LPGAT1, SPARCL1, FNIP2, ERBIN, LYST, SPIDR, GALNT17, ARMC3, MT-ND3, MYT1L, BAZ2B, KCNMB4, PHLDB1, CNTNAP2, SERPINI1, MEIS2, BIN1, DTNB, CTNNA2, PRNP, TUBB4A, CDH11, LRRC7, DKK3, ATP8A1, DLG1, FGF14, SPARC, CERCAM, RAB40B, DCDC1, PDE4B, ZBTB20, ANKFN1, A2M, CDH18, PLP1, EVI2A, MT-ND2, FOXG1, TRIM59, SRCIN1, ZFPM2, DENND2B, PTCHD4, NALCN, FCHSD2, SLAIN1, DOCK4, DCLK1, C12orf76, ZNF704, LSAMP, NCKAP5, RFX3, NFAT5, MAP4K4, COL14A1, TRIO, CD36, COLEC12, DNER, HBS1L, RFTN2, GHR, GRIA4, PPM1H, SYT1, FRMD4B, SLC22A23, ARFGEF3, S100A6, FRZB, PDE1C, EGR1, RBM47, HIP1, USP53, SHTN1, ANO4, PLXDC2, PRDM1, TMEFF2, PEG3, ZCCHC24, CLDN11, GPRC5B, MT-ND1, ROBO1, CACNA2D3, ANGPT1, ERBB3, OSBPL6, TPPP, KIRREL3, ZFHX4, OSBPL1A, CAMK2B, GALNT10, C1orf21, ADGRL3, PPP2R2A, SEMA3C, SP100, FBXL7, LRRC4C, AKAP13, KIF13B, ADK, ATG4C, CHSY3, ARHGEF3, NEK11, MAP7, ASTN2, ADARB2, KCNIP4, LDB3, FMN1, PAM, ELAVL3, RBPMS, ABCA8, ZEB2, ERC2, RNF19A, SAT1, ATP2B1, USP54, NHSL1, LRMDA, TTLL7, PLD1, KAZN, INF2, ARHGAP31, SGK3, SYT14, PCDH10, RNF220, ATL1, CSMD3, PKP4, PTBP2, PPP1R1B, SLIT2, PTPRZ1, DLG2, NPNT, KIAA1217, SELENOP, IGFBP7, IFI6, ACTN1, CCDC88A, PCDH7, SULF1, TSC22D2, SUN2, GAS7, DIP2B, ANK3, DOCK3, B2M, GLIS3, PIP4K2A, RTN3, FYN, MYO6, RTN1, SYNE2, GAB1, C8orf34, PENK, PPP2R2B, BCAS3, MFAP3L, MEGF10, KIAA1755, SFMBT2, STARD13, FOS, NSG2, RCAN2, CHD9, PLLP, TECPR2, TIPARP, MT2A, DCC, CA2, THY1, BTBD3, MT-CYB, LAMP2, RICTOR, TIAM1, FRYL, ZFYVE16, RGS6, DICER1, PARD3B, KCNK10, CNTN5, ZDHHC20, FEZ1, GRIK2, ATP1B1, TRIM2, ECHDC2, UGT8, CNTN1, BICC1, DPP10, CD22, LRPAP1, CALM1, EDIL3, LRRC8D, TEAD1, RETREG1, ST18, RAP1GDS1, ULK4, DPYSL3, SASH1, SH3GL3, ZNF536, SYNDIG1, PIK3R3, ARHGAP24, ALCAM, HAPLN2, GASK1B, AFF1, CLIC4, UVRAG, MYO1D, SDK1, RND3, FRY, ITPR2, SLC12A2, SLC38A2, TMEM63A, PLPP1, TBXAS1, ARHGAP18, PLCL1, PRICKLE2, NDRG1, TRPM3, ANKUB1, DST, PTK2, ATP2B2, ENPP2, CDC14B, RHOU, CNTN2, SNAP25, HSP90AA1, PSAP, FGF12, CSGALNACT1, SEMA3B, RORA, APOD, NECAB1, TNIK, FOSB, ARHGEF10, DAAM2, PTMA, MSI2, MOBP, NGEF, SHROOM4, RBPJ, SORCS3, SFRP4, NCOA7, ROBO2, PI15, REV3L, KCNAB1, ARHGAP26, PIK3C2G, FA2H, CDH20, CALN1, SLC1A2, TCF12, GNAO1, ARPP19, SIK3, TIMP3, PRKCB, RTN4, APLP1, EPN2, TMTC2, ZKSCAN1, OPCML, GALNT18, ELMO1, ARL15, ERMN, OSBPL3, SLC8A1, TMEM165, CLU, LPL, AGBL4, ZHX3, EGFR, COL4A5, GPR88, CFAP299, NPAS3, MKLN1, LRRTM4, FAM107B, ADAMTSL1, SEC14L5, NR4A3, PACRG, CNP, MEGF9, LAMA2, PPP1R16B, RASGRP3, PDE4D, MOB3B, ALK, PLCG2, ATRNL1, GNAI1, SCN1A, RNF13, SCD, SAMD12, FOLH1, MTMR7, SPOCK1, CKB, MT-CO3, S100B, KLHL32, PLEKHA1, HCRTR2, HMGB1, DLC1, RASAL2, MT-CO2, MAP4K5, MVB12B, ST8SIA3, WWTR1, PDZD2, DOCK8, PPP3CA, GNG7, GRIA1
Column: mmc2.xlsx-ST1A-Table_S1_Single_Nuclei_RNA_Sequencing_Differentially_Expressed_Transcripts_Cluster_0_Related_to_Figures_1-6_Table_1

Genes (899): PMEPA1, CNTNAP4, CSRP2, STXBP6, DRD2, ASAP2, THSD7A, SLC44A1, PLCL1, FSTL5, GLRX, CELF2, FBXO32, B4GALT1, PALLD, GCNT1, SPON1, SLC8A1, NRXN3, PLCB1, SYTL5, ASIC2, TLE4, FLRT2, GABRA4, CX3CL1, SP100, SRPX2, TOMM20, TRAK1, UTRN, MBP, NAV2, CNTN3, RALYL, GAS7, PAG1, PLXNA4, PTPN5, PHF21A, WDR17, IVNS1ABP, HS3ST5, PTEN, RTN3, SCN8A, GNAL, CACNA2D1, SDK1, CHD9, DKK3, PCSK2, KCNK12, ANKS1B, GRM1, ST6GALNAC3, RPL26, PTPRN2, CPE, ATP6V0C, HTR4, MKLN1, TRPC6, ANK2, NTRK3, HSP90AB1, ZFPM2, REEP1, CDH8, RORA, STAT2, CTNNA3, IL1RAPL1, MMD2, CAMK1D, COL1A2, SOX6, MAPK1, CBFB, PPP3CA, SYNDIG1L, MAP3K20, ATRNL1, TUBB2A, ELOVL5, CNTN4, PELI1, DPYSL5, KCTD17, SYT11, DIP2B, CDKL5, SORCS1, SLIT2, CTNNA1, CALM3, EPHA3, ZMAT4, NRXN1, INF2, ATP2A2, PARD3, GABRB1, HIVEP2, ARHGAP20, ATP8A1, RBPMS, NCKAP5, NCAM1, ARL15, DGKH, GRM5, GABRB3, LSAMP, ERBIN, FUS, MMRN1, LHFPL3, TMEM130, TMEFF1, ACADSB, SAMD5, SRGN, PPP1R9A, SFRP4, NCOA1, RPS28, AFF2, LRFN5, GABBR1, GUCY1B1, ST8SIA3, FGF14, OXR1, JPH4, ARHGAP6, GRIP1, SCAPER, NRG3, SACS, GAD2, GRM3, ERBB4, LRP1B, TNIK, KCNQ5, ATOSA, SH3PXD2B, MLLT10, HECW1, MAP4, BBS9, ZNF98, ZNF385B, MT2A, NIBAN1, GRIA2, DOCK5, SDCCAG8, ZBTB16, SORBS2, ANKRD44, ITPR2, OGFRL1, RPLP1, SFMBT2, GPNMB, PLXDC2, FRY, SLN, CPLX1, UQCRB, OTUD7A, ATP2B1, CACNA1B, NIN, PENK, EPHA6, KCTD16, CACNA1C, ST18, RPL39, PHYHIPL, AGAP2, PKIA, TEAD1, FRMD5, ADGRL3, RASD2, SMYD3, ARFGEF3, TTYH1, NCDN, FER, RBM6, FGD4, FRZB, SARAF, CACNG4, VDAC1, STK3, ANKRD18A, ARHGAP24, ABCA8, TAGLN3, SLC38A11, FOXP1, OPCML, AFF1, MT-ND3, NETO2, TIMP3, NSG2, RND3, LRRN1, KCNB1, MT-ATP6, HPCA, SLC4A4, PIK3R3, SORCS3, SYN3, EYA4, MOB3B, HSPH1, PI15, SHISA6, ITGB4, EYA1, TSPAN7, BNC2, CDH20, SYNE2, ANKUB1, MDGA2, FRAS1, RFX3, STRN, SPOCK1, APPL2, TRIM9, CHIA, C8orf34, FSTL4, ZHX3, GPC6, PCSK1N, SYP, ZBTB20, SEMA6D, RPS27A, HMGA2, RAB10, CAMK2B, RUFY3, PRKAR2B, SH3GL3, TCF12, UNC13A, LZTS1, CTSH, PDZD2, IFI27, LAMA2, SERINC1, ENO2, PIK3C2G, GRIN1, SHROOM3, RHOBTB3, SPOCK3, ANK3, PRKACB, FTH1, KCNA1, CPLX2, CNTN1, CCDC88A, CALY, PCDH9, DPYSL3, REV3L, KCNT1, GAPDH, PHYHIP, SCN4B, IFI44, ITM2C, GNG7, CKB, CALD1, MAML2, LYST, EXOC4, RPL32, PIK3C3, NAV3, KCNH1, GABRG2, DISP1, SGIP1, UBE2H, CABLES1, SQSTM1, EEA1, IQCJ-SCHIP1, ADAMTSL1, MYRIP, LDHA, CNTNAP2, ONECUT2, LRRC7, PDE4D, SLC9A9, COXFA4, FOXN3, COCH, PCP4, SEZ6, CACNA2D3, VMP1, TUBA1B, FOSB, MT3, MCTP1, PBX1, SLC60A2, PLCL2, GNB5, ARHGAP15, RHOBTB2, SERPINI1, COL25A1, INPP4B, RCAN2, YJEFN3, TTC28, LHCGR, VIM, PIK3R1, SLC22A17, CFLAR, LRRC3B, RNF150, HLA-A, NALCN, IDS, ARHGAP42, ATP1B1, LHFPL6, PLK2, CACNB4, SHISA9, S100A6, DPP6, ARPP21, ZCCHC7, NPAS3, FOS, FRRS1L, ALCAM, PLP1, CSMD3, NFIB, PRKCB, PRUNE2, GSG1L, WIF1, FOXO3, DACH1, GUCY1A2, RAP1GAP, GSE1, RIC8B, ADGRB3, LRRC4C, CAMK2D, COLEC12, TXNIP, DNAH14, PEG3, ANO3, WARS1, OSBPL3, SGCZ, CSMD2, HSP90AA1, DIP2C, MAP7, PAK3, MLPH, SYT1, GALM, NHS, CACNG3, TCAF1, AKAP13, PTPRO, DNM3, B3GNT2, SIK3, B2M, PTN, PREPL, AKAP6, EHBP1, DSCAML1, RERE, HCRTR2, EEF1A1, PRNP, SH3RF2, ITFG1, CAMK2N1, MID1, AASDHPPT, PRKG1, MT-CO2, PTPRD, AOPEP, HLA-DRA, SCG5, CAMKV, TCF4, RAD51B, RPS23, GRID2, TSPAN8, ARHGAP18, FNBP1L, KIAA1549L, PDE5A, PDE10A, ADCY1, NRG1, ARNT2, LDB2, LRIG3, ELMOD1, PTPRM, ANKRD17, SCD5, NSF, DNM1, ADD3, PTCHD4, CTNNA2, CD44, TRA2A, LRRTM3, EPB41, ADAM23, ANXA2, GABRA2, LNX1, SMPD3, NEDD4L, CD74, CDH12, RIMS2, CHN1, ROBO1, KCNB2, CNKSR2, EPHB6, RIMS1, MSR1, HPSE2, SETBP1, MSI2, SLC1A2, RGS9, PDLIM5, SSBP2, ARID5B, RGS6, HS6ST3, CSMD1, GPRIN3, CAMKK2, NKAIN2, RBFOX3, SEZ6L2, ARPP19, ZRANB2, PPP2R2C, MACROD2, PHACTR3, PPP1R1A, DDX5, KANSL1, TUBB4A, AFF3, EPHA7, PTPRT, MBNL1, BEX3, MT-CYB, NGEF, ADAMTS14, RPS6KA2, PDE7B, STK33, AUTS2, SERPINE2, SCG3, NTM, CEP126, SPTLC3, IFI6, PTPRG, PDE1B, ENPP2, BMP2K, RGS7BP, DGKB, MT-ND5, PEG10, N4BP2L2, NALF1, PTH2R, TMEM132D, PHACTR1, NPY, SPMIP2, SGCD, C11orf87, SIL1, GALNTL6, PLCXD3, ATP9A, C1orf21, NFAT5, ELN, DCN, ENC1, EEF1A2, MLIP, RAPGEF5, RARB, ABLIM1, WSB1, ATP2B2, EPS8, ACSS3, MAP1B, YWHAB, MEF2A, CACNA1A, NAALADL2, KCNQ2, ECHDC2, DLG2, CADM2, IMMP2L, KIRREL3, TMEM59L, DPP10, KALRN, VIPR2, NEFL, RAB7A, MAP3K5, XKR4, PLPPR1, PEX5L, DRC11, USP53, C1QTNF4, PTMA, ADD2, RTN4, SLC9A7, BCL11B, RERG, PDE2A, HNRNPA2B1, EGFR, TMEM132B, GHR, MAP2, CTXN1, KCNMA1, CACNA1E, GNAO1, GABRA3, BARD1, NRGN, AP1S2, PLCG2, FHIT, PTPRN, ANXA1, JCAD, SCG2, NLK, SMOC2, MT-ND1, PPFIA2, GREB1L, DLGAP1, FIGN, LPL, HOMER1, NECAB1, SRRM3, SLC5A3, KAZN, SERINC5, RFTN1, JAZF1, FRMD4B, SOX5, SNTG1, CHRM3, NCAM2, ADCY5, FILIP1L, NETO1, SLC44A5, APP, FNIP2, TF, ZNF385D, MTUS2, SAT1, HTR2C, STRIP2, ASTN2, APLP1, MYT1L, IGFBP7, PPP2R2B, FAIM2, SLC2A13, RBFOX1, GABRD, TMEM232, DOK6, VPS13B, ADGRB2, TANC1, ANXA6, TNKS, FRMD4A, FGFR3, YWHAG, FGF12, ATP1A1, MSH2, SLC35F3, TMEM135, ELAVL3, PREX2, CCDC85B, COL14A1, TPST1, VAT1L, CDH18, SST, SYT4, CDC50A, DCLK1, CPNE5, FUT9, ETNPPL, GPR149, EMP1, LDLRAD4, SULF1, GAB2, INPP5A, RYR2, LANCL1, RPL34, FRMPD4, ARHGEF3, PKM, FBXL16, SUSD4, PPP1R16B, SAMD3, ZFAND3, TMEM132C, PLPP1, PRMT8, MT-ND4L, BEX1, CACHD1, MAP2K5, NDST3, TRIM22, CCK, SLC12A5, NLGN1, COL8A1, GRID1, GRM7, ENTPD3, NTRK2, ASAP1, TIPARP, RGS7, MYOF, SPECC1, SORL1, FAU, WIPF3, RTN1, NMNAT2, FYN, CELF5, BCAS1, LGR5, ARL6IP1, ARB2A, ROCK2, ANO6, SLC24A2, BSCL2, PPP3R1, MT-CO3, SNAP25, DLGAP2, NPTN, CLU, PTPRJ, RELN, THRB, AEBP1, MT-ND2, PHLPP1, HGF, SPARC, SRSF7, RNF19A, CD36, TBC1D5, GUCY1A1, SVIL, RGS20, MTURN, LGI1, SYT16, PDZRN3, NFIA, CYP46A1, CNTN5, GPR158, LRMDA, EFR3B, TAC1, ADORA2A, LRPAP1, NSMCE2, SLC1A3, DCC, RPS27, NELL2, MBD5, GLIS3, SLC38A1, STXBP5, DGKI, MT-CO1, ZBTB7C, NDRG4, BTBD8, ABCC1, DRD1, FOXG1, SCN2A, PPP1R1B, C6, ABLIM2, OSBPL6, FKBP5, MOBP, NBEA, FAT3, GPR88, GPC5, RORB, UNC80, L3MBTL4, UCHL1, CALN1, TMEM200A, CSNK1A1, KCNQ3, SYNE1, CCDC85A, RERGL, DPYD, COBLL1, TSHZ2, ENOX1, KCND2, CLVS1, PKP4, TOX, TRIO, IFI44L, YAP1, CALM2, ROBO2, UNC79, CRACDL, SEPTIN7, TENM2, TPT1, TSPYL1, CTNND2, NPAS2, ARFGEF1, TPK1, SSH2, TMSB10, PITPNC1, LARGE1, HS3ST3A1, PDE4B, GABRA1, WWOX, GASK1B, NR4A3, NPNT, SEMA5A, SLC40A1, RPS18, ABI3BP, GRIN2A, UBE2E1, PCLO, KCTD1, PSD3, RBMS3, FAM171A1, MT-ND4, SV2C, SLIT3, ATP1A3, TENM1, PCDH7, RBM47, DDR2, CACNB2, ATP8B1, KIF5C, IQGAP1, NCAN, ALK, PRDM1, LPP, MME, GALNT10, CORT, CAMK2A, ELF1, OSBP2, KCNIP4, UNC5C, CPA6, RYR3, CNTNAP5, TMEM158, ANKRD30BL, BICD1, PCDH10, THY1, RPS6KA5, WWTR1, FSTL1, PRKAR2A, CCND2, VGF, HSP90B1, PFKFB2, SV2A, CALM1, SYN2, DDX24, EVA1C, KCNAB1, CAMTA1, NTN1, CAMK4, PRKD1, ATF3, CLSTN3, NLGN4X, GRIN2B, KSR2, NCEH1, CHPT1, SELENOW, SLC14A2, TNRC6A, STMN2
Column: mmc2.xlsx-ST1B-Table_S1_Single_Nuclei_RNA_Sequencing_Differentially_Expressed_Transcripts_Cluster_1_Related_to_Figures_1-6_Table_1

Genes (880): NMNAT2, EMP1, ITPR2, FRMD4A, ACSS3, TXNIP, JAZF1, SYP, DPP10, PTPRN2, FRRS1L, JPH4, TMEFF1, FRYL, ZNF638, PCSK2, PIK3C2G, PLD5, TLE4, SIL1, ATP1A1, NEGR1, CLSTN3, ARHGAP42, CADM2, FRZB, RBM6, AP1S2, DLG2, SH3RF2, CNTN1, NETO2, ARHGEF3, STXBP6, FLRT2, DPYD, ANXA2, ST8SIA3, IDS, OTUD7A, GRIN2B, PPP1R1C, EYA1, L3MBTL4, HPCA, CSMD2, IQGAP2, RELN, CD36, SAMD12, ANK3, CCK, FAT3, NRXN3, RYR3, GPR149, CAMK4, LANCL1, TANC1, CNTNAP2, RTN1, ELOVL5, MAML2, NFIA, GABRB1, MAP3K20, TRIO, NFIB, SETBP1, LRFN5, MAP7, RGS9, ENPP2, TOX, FA2H, GLIS3, ABLIM1, ITGB4, PHLPP1, PDE1C, TNKS, FILIP1L, KCNIP4, DOCK10, HMGA2, CCP110, SGK3, UGT8, NAV2, SLC35F3, NRG3, FMNL2, GRIA2, SYNDIG1L, KLHL4, POLR2F, CNKSR2, BIN1, FER, SLC1A2, COL8A1, GPR158, DLGAP2, NCAM1, SERINC5, JCAD, SPTLC3, PIP4K2A, PTPRG, GRID2, ARPP21, ERBB4, ALCAM, SAMD3, CNTN2, FOS, CAMK2A, SSBP2, ADAMTSL1, RAB7A, MAP1B, AKAP6, ROBO2, INPP4B, PIK3C3, IGFBP7, KCNK12, SLC40A1, GLRX, GNAO1, TBC1D5, RUFY3, GAB1, CNIH3, ANK2, SGK1, NCAM2, SYT4, YAP1, BBS5, MACROD2, ATRNL1, GNAL, AK5, SPOCK1, DKK3, MEIS2, TIAM1, PRDM1, CTSH, FAM107B, AUTS2, CAMK2D, SLC44A1, FOXP1, PITPNC1, FOXN3, NFAT5, LRP1B, SYNJ2, SEMA4D, ARHGAP6, ELMO1, PEG3, ERMN, MAP2K5, APP, CDK19, ABCA2, STMN2, CAMTA1, PREPL, CTNNA2, B4GALT1, REPS1, MT-CYB, STRIP2, GABRG2, CNTNAP5, MT-CO3, KLHL32, ZBTB7C, HSP90AA1, PTK2, ADCY5, IL1RAPL1, RNF220, DISP1, SLCO1A2, MMD2, SVIL, STRN, RIMS1, SLC14A2, KCTD8, RYR2, NTRK2, CDH18, CACNB2, EFNA5, EEA1, SNTG1, GABRB3, NKAIN2, MBNL1, UTRN, GHR, OSBPL8, FAM171A1, GABRE, TASP1, SCN8A, TNIK, CACNA1D, RYBP, TF, MCTP1, ZNF536, HS3ST3A1, SERINC1, BCAS1, RAP1GAP, CAST, PPP1R9A, SP100, TMEM165, SEC14L5, SAT1, ACADSB, C1orf21, PAG1, MME, HIPK2, NGEF, ENO2, PTCHD4, MSI2, ACOT11, PDE1A, MAG, TTLL7, DBNDD2, FOXG1, FNBP1L, MAP3K5, COLEC12, RANBP3L, DNER, MAN2A1, MBP, TUBB4A, MTMR7, ZEB2, MAP4K5, ASPH, NSG2, DDX5, HS6ST3, LDLRAD4, PDZRN3, SLC24A2, CLVS1, IFI27, LHFPL3, PIK3R1, NDST3, C1QTNF4, SHTN1, PLXDC2, DSCAML1, PTEN, GNG7, SRRM3, CHSY3, QKI, APLP1, MOBP, PBX1, NAV3, CDH20, RTN3, MYOF, GRIN2A, PDE10A, DCLK1, CACNB4, PHACTR1, CACNA2D3, MGAM, EPHA3, CDH8, GRIN1, RBPMS, MAGI2, LRPAP1, DPP6, GPC5, FSTL1, TRIM2, GRM7, GABRA2, VRK2, TMTC1, ST6GALNAC3, CAMK2N1, KCNB2, ATF3, SORBS2, CHN1, DNM3, CAMK2B, SORCS3, CFLAR, XKR4, PDE1B, ATP2B1, PIK3R3, KCTD16, GUCY1A2, UNC5C, PI15, DCC, NHS, TSPAN8, SHROOM4, THSD7A, CELF5, SNAP25, TIPARP, CNTN4, C8orf34, SST, MAMDC2, ZBTB20, GRIP1, CSNK1A1, CHRM3, HS3ST5, LSAMP, PCDH9, KCNH1, SRCIN1, FRMPD4, PTPN5, CACNA1C, PXK, TRIM9, RFTN1, MTUS2, PLPPR1, MT-CO2, NRXN1, SEPTIN7, MAP4K3, OPALIN, WARS1, ANO3, FUT9, EGFR, FTH1, UBE2H, CKB, MT-CO1, EVA1C, STK33, APBB2, MYO1D, PLCXD3, PLCL1, FKBP5, MID1, SLC22A17, STXBP5L, PDE8A, ZMAT4, PTPRO, CNDP1, CDH12, ERBIN, CSMD3, GRAMD2B, EDIL3, DGKB, KIRREL3, MKLN1, PSAP, ZFYVE16, GSE1, GALNTL6, SPARCL1, FAM13C, BMP2K, HOMER1, MAP2, CACNG3, SERPINI1, SCN4B, MAST4, IMMP2L, MT-ND4, MT2A, NKAIN3, KCP, NEFL, PRICKLE2, NETO1, PRKCB, SFRP4, LMO4, KCNQ5, ATXN1, PDLIM5, LPGAT1, FRAS1, RCAN2, SPOCK3, SLCO3A1, PARD3, SIK3, LPL, CBFB, RAB10, RERGL, MYRIP, VMP1, RNF150, CD74, NCDN, SLC9A9, EXOC4, ANKUB1, USP53, ANKS1B, PPP1R1B, PRUNE2, SLC7A11, MT-ND2, DNAAF9, ARHGAP24, PCDH7, EPHA6, DNM1, CLU, TENM2, SYT11, SV2C, SMOC2, PLD1, ARL15, ADAMTS19, GNAI1, CADPS, HSP90AB1, ATG4C, GRM3, SCG2, CPA6, DGKI, SPMIP2, GABRA1, ATP1A3, DMD, RASSF8, MAP4K4, ELAVL3, NUMB, SCG5, ARFGEF3, CACNA1A, ATP10B, NRGN, TRIM59, LPAR1, PENK, TNRC6A, MYT1L, EEF1A2, SCN2A, AGAP1, CNR1, ASTN2, ABI3BP, CNP, DDR2, NRG1, ZNF385D, GRIA4, NSF, SGCD, CCND2, ADCY1, PTPRT, COBLL1, NEDD4L, LPIN1, SEMA5A, GRID1, PLCG2, SHISA9, NECAB1, PAM, LRRC7, MGAT4C, GREB1L, RPS27, HGF, CDC14A, NLGN1, ANO6, CHL1, HTR2C, AGPAT4, CSRP2, SH3GL3, HHIP, PSD3, NPTN, SLC2A3, CTNNA3, CALM2, SMYD3, AMER2, DNAH14, NCKAP5, TPST1, UBE2E2, PHYHIP, PPP3CA, TMEM232, MT-ND1, TRDN, LARGE1, NEBL, RORA, MLLT10, MSR1, FAM13A, PDE4B, NALCN, SPAG17, CLDN11, SQSTM1, NIBAN1, CLASP2, PHACTR3, COL14A1, CTNNA1, SCD5, ANKRD18A, UST, CD44, EPS8, SYNE2, ZNF704, SLC60A2, C10orf90, C6, NBEA, OGFRL1, SLC38A1, ANKRD36, IFI44L, COL1A2, UCHL1, ASAP1, NTN1, RGS6, CALM3, TTC28, MARCHF3, RBM47, TMEM132B, RALYL, AKAP13, ZFAND3, MTURN, CNTN3, PPP1R16B, FRY, PTN, S100B, ATP1B1, TMTC2, B2M, ATP8A1, DAAM2, SLIT3, HECW1, TRAK1, SRSF7, EHBP1, CPLX2, ZNF385B, MROH7, LRRN1, ACER3, PTMA, CACNA2D1, SHISA6, CAMKV, DLGAP1, PDZD2, TEAD1, RGS7, ARPP19, PLCB1, HCRTR2, KALRN, ADGRV1, TMEFF2, BICD1, WWTR1, SLC35F1, TRIM22, CNTNAP4, KAZN, TPK1, OSBPL6, AFF1, SACS, TMEM59L, DNAJC6, CSMD1, DOCK9, SGIP1, PTPRZ1, GAS7, RPL32, ENOX1, RND3, ROBO1, PRR5L, FNIP2, SLC38A11, TJP1, ZHX3, PLOD2, GABRA3, FYN, GPR88, INPP5A, KCND2, PKP4, TRPC6, DDX24, KIF5C, MLIP, MT-ND4L, LDB2, SEPTIN4, CDK14, PRKD1, ZBTB16, PLCE1, FOSB, ANLN, CYP46A1, CHPT1, OSBPL3, MOG, MOB3B, DPYSL3, SH3PXD2B, CCSER1, GALM, MVB12B, PLP1, BICC1, NCOA1, LMTK1, STIM1, DGKH, KCNMA1, OPCML, CNTN5, ADGRB3, SLC44A5, CELF2, ARHGEF10L, IFI6, ZFPM2, SYNDIG1, FGF12, KCNQ3, PARD3B, SORCS1, CPNE4, DLG1, LPP, PLCL2, CHD9, AHCYL2, BARD1, FAIM2, SLC2A13, ABCC1, REV3L, FIGN, PPP1R14A, SYT16, KCNMB4, YWHAG, FHIT, ASIC2, UNC79, MT-ATP6, MT-ND3, NTM, LYST, GRM5, RFX3, TMEM63A, SLAIN1, SORL1, ATP2A2, HLA-A, CDH11, OXR1, RNF19A, SELENOW, CARMIL1, AFF3, MLPH, ST18, NTRK3, CCDC85A, CALN1, FAM124A, LHCGR, FBXO32, ANKRD30BL, ADD3, ADD2, CHIA, PRNP, DCLK2, GAD2, BCKDHB, DPYSL5, KCNAB1, EPB41L2, CHST11, GCNT1, ANO4, VIM, LRRC4C, GPR37, SLIT2, PEG10, YPEL2, RGS7BP, SYT1, FOLH1, MT3, TAC1, SFMBT2, LRMDA, MRPS6, VIPR2, LGR5, IFI44, SOX6, GALNT10, RTN4, GEM, TRPM3, FBXL16, NR3C2, ELN, CLDND1, PCP4, FGF14, ATP2B2, PELI1, NPNT, GABRA4, DENND2B, CACNA1E, PPP2R2C, TSHZ2, QDPR, APPL2, ANXA1, SEZ6L2, GPNMB, HECW2, VPS13B, SLC5A3, ADGRL3, RASD2, CARNS1, TPPP, MGST1, ARHGAP18, MSH2, AFF2, ELAPOR2, SAMD5, FGD4, PLEKHH1, ECHDC2, RARB, CTNND2, ARFGEF1, SDK1, MT-ND5, ATOSA, OSBP2, MTUS1, PALLD, GPC6, EPSTI1, FNDC3B, CALM1, RAPGEF5, SH3TC2, PCSK6, RHOBTB3, FUT8, COBL, THY1, CALY, SLC12A2, PTPRN, TMEM144, ONECUT2, IQCJ-SCHIP1, GASK1B, AGTPBP1, GUCY1B1, PTPRK, MBD5, RBFOX1, PFKFB2, PTPRD, REPS2, DCN, CALD1, NPAS3, FRMD4B, CAMK1D, CREB5, PEX5L, SRPX2, SOX5, COL25A1, PCDH10, NDRG4, GPM6A, TMEM200A, EPHA7, SLC4A4, HTR4, PDE4D, SPARC, ADARB2, SPECC1, DGKG, SLC5A11, LRRTM3, TENM1, NR4A3, NXPH1, ALK, SHROOM3, PLPP1, RIMS2, CDK6, BCL11B, AEBP1, TSPAN7, MARCHF1, LRIG3, SLN, LHFPL6, TIMP3, PDE5A, CERCAM, ZCCHC7, CLMN
Column: mmc2.xlsx-ST1C-Table_S1_Single_Nuclei_RNA_Sequencing_Differentially_Expressed_Transcripts_Cluster_2_Related_to_Figures_1-6_Table_1

Genes (993): AMER2, CLDN11, LRRC4C, EXOC4, HNRNPH1, SETBP1, GHITM, NALCN, SH3PXD2B, ELOB, SEZ6L2, PBX1, GUCY1A2, ZHX3, ATP1A3, CDH20, ANKUB1, PHLPP1, RPL18A, AP1S1, RGS7BP, NRGN, CAMKK2, SERINC3, GRID2, CCN1, MDH1, CAMK2A, SARAF, RPS25, KCTD16, PLD3, TUBB2A, C8orf34, SLC38A1, TRAK1, PTPRK, CADM2, BABAM2, MOAP1, CX3CL1, NELL2, ZBTB16, ADGRL1, NCAN, NTM, ERBB4, SERINC1, ASAP1, CPE, CLCN4, PLPPR4, SRGN, B4GALT1, TENM2, TRIO, RPS28, ADK, RPS21, CALN1, LYST, ZBTB7C, LGI1, SYT11, FRZB, CORT, PRNP, MME, RAB11FIP4, NEFM, GRM7, AUTS2, RPL26, USP11, USP53, CNTN3, PEG3, UCHL1, PRKACB, MBP, FBXL16, INF2, DPYSL2, PCSK1N, UGT8, GALNT10, COX4I1, MAP3K5, RGS7, FRMD4B, RPS12, EGFR, TANC1, FYN, PPP2R2B, CLSTN1, MT-ND1, FOSB, NEDD4L, GABRA2, TAC1, SULF1, HLA-DRA, RAB3A, LDHA, ROBO1, GAPDH, PLCE1, EFR3B, CNDP1, EMP1, SPARC, TUBB4A, ALCAM, NDFIP2, PPP2R2C, HNRNPA2B1, MSH2, CALY, CSNK1A1, STAT2, APP, PTPN11, MBNL1, ATF3, MAP2, ARHGAP15, APLP1, YAP1, COL8A1, SIL1, ARB2A, DAAM2, PDE1B, ZFYVE16, PITPNC1, NDUFA13, RFTN1, PAQR6, SGCD, ARGLU1, RYR3, PELI1, FAM171A1, KIF3A, PPP1R9A, MAP3K20, CTXN1, MT-CYB, OAZ1, RPL32, YWHAB, HCRTR2, MLLT10, AGAP2, KCNA1, PCDH10, GABARAPL2, TTYH1, ST6GALNAC6, B4GAT1, SSBP2, DLG4, KCND2, ARFGEF1, SLC4A4, AGBL4, DNM1, NPTN, ENHO, ANLN, WWTR1, TPT1, VAT1L, CHD9, RIMS1, LANCL1, DCN, IQGAP1, ATP5F1B, CTNNA1, MOG, HS6ST3, SDCCAG8, MXRA7, PRKD1, TMOD2, COX7C, RTN4, COCH, RASAL2, SNAP25, NUCKS1, NNAT, PPP1R1B, MSRA, GABRG2, ELAPOR2, SGIP1, ENO2, MAN1C1, PGRMC1, SPON1, SHROOM3, CTSD, IER2, TPST1, AFF2, TIMP3, SLIT2, AHCYL2, LPL, MAML2, FOXN3, LHCGR, GRAMD2B, BEX4, MT-ND3, CD44, ENPP2, SLC40A1, ADGRB2, DNER, ERC1, ITFG1, RAP1GAP, PPP3R1, NMNAT2, MACF1, SQSTM1, HS3ST5, NUDT3, HSPH1, TSPAN7, MTPN, NSF, NCOA1, FLRT2, ABCC1, LPP, WARS1, PTPRN2, CDK5R2, ATP1B1, CDH8, ARL6IP5, RPS27, GLUD1, COBLL1, MRPS6, DLGAP2, RAB10, SPOCK3, GPR88, MGST1, MLIP, SCG3, LRFN5, WIF1, PHYHIP, ZNF385B, DCLK1, MYRIP, ACADSB, CACNA2D3, MAP1B, EVA1C, ECHDC2, GPC5, MYCBP2, LRRTM3, CPA6, CCDC85B, WDPCP, GRIA2, GRIN1, CACNA2D1, TRPM3, RHOBTB3, GEM, SCD5, SOX5, ANXA6, PTPRT, PFKFB2, PLK2, EGR1, SLC25A4, STK33, BCL2, CHPT1, SPECC1, BEX1, ITGB4, ANO4, SCN2B, PHYHIPL, CBX6, FAM135A, SST, SAT1, NBEA, SOX6, TMSB4X, PI15, PJA2, GNG7, VIM, CNIH3, ARF1, ENC1, CAMK2N1, CALM2, ANXA2, SLC44A5, LAMP5, RFX3, YJEFN3, ADD2, A2M, LRRN1, KCNF1, NGEF, SKP1, ADGRL3, SPIDR, PPP2R1A, NEFL, INPP5A, NRXN3, IMMP2L, DCC, PRKN, TIMP2, ZCCHC7, RPS19, ANXA1, DDX5, FAIM2, PLCXD3, FTH1, RPL38, IFI44L, ARFGEF3, RASSF4, PPIA, SLC14A2, SYP, BCAS1, RASD2, EPHA3, SYT4, FAT3, ASTN2, SLC1A2, FTL, PRUNE2, BARD1, AK5, RYR2, CNTN5, DNM3, HPCA, SYT1, CD63, ANKS1B, ARPP19, RPL34, TMEM160, ARF3, PDE10A, GUK1, HSP90AA1, COLEC12, PIK3R3, CD36, TCAF1, FAU, GNAO1, PPP3CA, SLC22A17, CLSTN3, FGD4, HLA-A, PTN, CCND2, PINK1, EPHA6, RPL39, NLGN1, GABRB3, SAMD3, LHFPL3, FSCN1, GRIN2B, BCL11B, VAMP2, GNB1, CNTNAP4, TRIM2, AP1S2, RIMS2, EFNA5, PDZRN3, FN1, N4BP2L2, CHIA, CABLES1, DYNC1H1, PHACTR3, REEP5, AOPEP, CCK, GSE1, RNF19A, EIF1, PEBP1, SNN, NCKAP5, KIF5A, ZFAND3, GHR, PLP1, IDS, PNMA2, PIK3R1, TLE5, RPS7, NTRK3, TOX, SRSF7, PCDH7, NCDN, CACNB4, MMD2, MT2A, ABLIM1, CTSH, MOB3B, NRG3, LGR5, ATP8A1, RAD51B, MT-ND4, HSP90B1, OPALIN, STX1B, SSH2, FOXO3, SP100, NAV3, MLPH, KIF5C, SLC60A2, SLN, GP1BB, TNKS, NFIA, LDHB, ETNPPL, BEX3, MDK, PRKCB, SPTLC3, GUCY1A1, SGCZ, SHISA6, ANO3, FOXP1, CFLAR, MYT1L, RPS23, DSCAML1, PTMA, DOCK10, ADISSP, HLA-B, PDLIM5, NRG1, FILIP1L, PDE4B, ANK3, YWHAG, AFF1, GRID1, ADGRV1, BTBD8, OLFM1, CDC50A, JPH4, EPHB6, SCG5, SCN8A, PPP1R16B, UQCRB, HCN2, RPS3, ADORA2A, GABRB2, LRPAP1, SRCIN1, MT-ATP6, C6, PIK3C3, RGS9, BBS5, KCNAB1, LENG8, ASPNAT, SCN4B, MAP7, GPNMB, ADGRB3, TOMM20, CTNNA2, CNTNAP2, EIF4A2, QDPR, MED13L, NIBAN1, MT-CO1, CHSY3, PRKAR2A, KCNK12, TRIM22, CTNNA3, ZRANB2, ARL6IP1, RPL28, MAGI2, RPL13, ALDOC, COL1A2, TMEFF1, KCTD17, RPS15, ST18, PCP4, WSB2, DNAJB1, APOE, ATP6V0C, NTRK2, MT-ND4L, SCG2, VWA8, TPK1, MBD5, HIPK2, DYNLL2, SCAMP5, CHST11, PKP4, CAMK2D, PARD3B, TSPAN8, OSBPL6, CLU, PENK, EDIL3, LRRC7, PARD3, SV2C, RBM47, IFI44, DLG1, CADPS, OPCML, RBFOX1, AEBP1, TBC1D5, ABI3BP, TAGLN3, LHFPL6, MAPK1, DUSP1, PLXDC2, FLNA, ABCA2, RPL3, B2M, FRY, PSMC3, FRRS1L, KCNQ5, HOMER1, ARHGAP18, GRM5, FBXO32, FNIP2, PTPRG, MCTP1, PCDH9, MID1, ZFPM2, NDRG4, NFIB, AASDHPPT, SIK3, ANK2, PTCHD4, UTRN, HSP90AB1, RPL21, DNAH9, GPR158, B3GNT2, RAB40B, MSI2, SORCS3, VGF, SPCS3, DPP6, THSD7A, IL1RAPL1, NFAT5, ARHGAP24, PXK, PSAP, PDZD4, ATL1, SFRP4, PTP4A2, COL25A1, CACNA1A, NCAM1, GOLGA4, AKAP6, MAP2K5, TF, CEND1, RPS4X, GLRX, ACVR1C, REPS1, RPL35, CP, GUCY1B1, CSMD3, KAZN, VDAC1, FNDC3B, ITPR2, MAG, NECAB1, SYN2, PTPRD, CPLX1, GPR155, TRA2A, RPLP1, YWHAZ, VIPR2, ANKRD44, PTPRN, CPLX2, TUNAR, TIPARP, CAMKV, HSPA5, CLTC, STRIP2, NRXN2, ATP6V0E2, PKM, CCSER1, RTN3, TNRC6A, MT-ND5, ATP9A, DPP10, PLCG2, GAS7, HERC4, DDN, SCN2A, S100A6, TOMM7, ARL15, ATP2B2, SYT16, EHBP1, MOBP, CNP, PPP1R1A, MARCKSL1, PCSK2, DKK3, ATP2B1, THY1, DGKI, GPC6, FOS, EEF1A2, SLC35F3, INPP4B, STXBP6, GLIS3, DLGAP1, HRH3, TMEM132B, TMEM158, NDRG2, DNAH14, CAMTA1, BEX2, TRIM9, RERGL, NAMPT, BBS9, DDX17, TPPP, FER, GLRB, C11orf87, VPS13B, KCNA2, RUNDC3A, PTPRZ1, HPSE2, LPGAT1, KCNQ2, SLC9A7, CNTN2, CA11, PTPN5, SEPTIN4, RPL11, MT-CO3, DBNDD2, STXBP5L, NR4A3, PSD3, AKAP11, MSR1, WSB1, ATP2A2, RPS27A, RPS18, IFI6, NAV2, TASP1, ZNF385D, NSG2, MDGA2, TMSB10, SH3GL3, TUBB3, ADAMTSL1, RCAN2, CYFIP2, MT-CO2, RPL18, DGKG, IGFBP7, CALD1, FKBP5, CKB, MTURN, ARHGEF3, METRN, RPL19, PRKAR1B, PLPP1, RPS6KA5, REV3L, DLG2, CHN1, PDZD2, RPL14, ARID5B, AP2M1, ZNF536, SERPINE2, CD74, UNC13A, SLC2A13, TSPAN13, HHIP, RAB7A, RND3, ARPP21, UNC5C, CACNA1E, PLCB1, FOXG1, LPAR1, CNKSR2, ALK, TXNIP, LRIG3, ROBO2, DPYD, PEX5L, TMEM130, BCKDHB, KCNQ3, PSD, MAST3, CERCAM, SMYD3, NCAM2, SLC38A11, OXR1, CLDND1, ERBIN, STRN, FSTL1, NAALADL2, C1QTNF4, RHBDD2, TSPYL1, MACROD2, PEG10, LARGE1, DGKB, SCOC, ERMN, CALM3, NETO1, FRMD5, KCNB1, ZBTB20, CDH11, GABBR1, SFMBT2, VMP1, SLC9A9, RPL15, AKAP13, RGS14, MKLN1, SLC1A3, DOCK7, ST6GALNAC3, SDK1, ANO6, PREPL, CACNA1D, GABRA4, NKAIN2, SORL1, CALM1, SEPTIN7, CSRP2, GASK1B, PALLD, GDI1, ELAVL3, ZMAT2, TTC28, SV2A, NPY, SYT14, ELOVL5, ATOSA, ADCY1, STMN3, PLPPR1, PMEPA1, SPOCK1, PACSIN1, S100B, COX5B, JAZF1, RORA, PDE2A, MT-ND2, GRM3, CNTN1, GABRD, DISP1, HSPB1, SELENOW, MYOF, DNAAF9, LMBRD2, FHIT, MARCHF3, BSCL2, GPRIN3, ADAM23, APPL2, C1orf21, NTN1, TNIK, GABRA1, PLCL1, COL14A1, TCF4, PPP1R14A, CAMK2B, RABAC1, IVNS1ABP, RGS6, SLC24A2, HSPA13, IGSF11, WWOX, L3MBTL4, ITM2C, COXFA4, GNAL, STMN2, ENOX1, MMD, NDUFA3, JCAD, PAM, ADD3, RTN1, ANKRD17, RALYL, HS3ST3A1, SACS, SERPINI1, GCNT1, ATRNL1, SLC12A2, RGS4, TUBA1B, ELN, CAMK1D, SLC12A5, SLCO1A2, GREB1L, CLMN, TMEM232, RPSA, SEMA5A, RPS24, KIRREL3, NRXN1, SYNE2, ATP1A1, OSBPL3, TSC22D4, SNTG1, FGF14, BMP2K, TLE4, SLC5A3, GAD2, LRMDA, GABRB1, CSMD1, KLHL32, PRDM1, SPMIP2, ADCY5, RBPMS, DDR2, JUN, IQCJ-SCHIP1, CAMK4, FUT9, ELF1, SYNDIG1L, YWHAH, SLAIN1, TEAD1, CTNND2, TMEM59L, FUT8, NSG1, DPYSL3, SOWAHA, ARHGAP42, PHACTR1, NCEH1, EEF1A1, FIGN, FGF12, SCAMP1, ST8SIA3, IFI27, NPNT, SERINC5, LSAMP, RBM6, NPAS3, RPL24, PDE5A, BICD1, FKBP8, CYP46A1, RAPGEF5, CDH18, SVIL, MT3, PDE4D, TCEAL2, ELMOD1
Column: mmc2.xlsx-ST1D-Table_S1_Single_Nuclei_RNA_Sequencing_Differentially_Expressed_Transcripts_Cluster_3_Related_to_Figures_1-6_Table_1

Paper: PMC12455011 (part 1 of 4)
